Paper: PMC11351238
Gene lists read by software from the paper's tables and supplementary files (Rummagene). Names were converted to human gene symbols, whatever the organism studied; row order is not kept.

Column: bioengineering-11-00804.nxml-Table_1-Accession_Code
Genes (13): ALB APOA1 APOB CD63 H1-0 H1-4 H2BC18 HSPA8 PDCD6IP RPS16 SDC1 SDC4 THY1
